Gene lists read by software from the paper's tables and supplementary files (Rummagene). Names were converted to human gene symbols, whatever the organism studied; row order is not kept.

Genes (5): POLE, PIK3CA, PLK2, H3C4, STAT5A
Column: cro-0014-0430.nxml--Gene
Caption: using the FDA-authorized platform MSK-IMPACT [5] revealed microsatellite stability and alteration of PIK3CA exon **1**  Somatic genetic alterations detected in the metastatic extramammary Paget disease tumor specimenPIK3CAKMT2C (MLL3)HIST1H3DPOLESTAT5ACDKN2A/BPLK2

Paper: PMC7983595
